Paper: PMC9243664
Source: Rummagene, which extracts columns of genes from supplementary tables. Genes are given as human symbols even where the study used another organism, and not in the table's order.

Column: Table_1.docx-3-Nearest_gene
Caption: MR studies have also provided support for the causal clinical effects of circulating PUFAs (**Supplementary Table 1**)  Click here for additional data file
Genes (6): ELOVL2, FADS1, GCKR, JMJD1C, NTAN1, PDXDC1

Column: Table_1.docx-4-Nearest_gene
Caption: MR studies have also provided support for the causal clinical effects of circulating PUFAs (**Supplementary Table 1**)  Click here for additional data file
Genes (16): BEST1, C1S, DAGLA, ELOVL2, FADS1, FADS2, FADS3, FEN1, LPCAT3, MYRF, PCOLCE2, PHB2, PTPN6, RAB3IL1, SYCP2L, TMEM258
